Paper: PMC8977774
Gene lists read by software from the paper's tables and supplementary files (Rummagene). Names were converted to human gene symbols, whatever the organism studied; row order is not kept.

Column: fmicb-13-863133.nxml--Sequence
Caption: supply to mimic simulation of disseminated infection, revealed the presence of several peptides (S16–S41; **Table 3**)  Identification of peptides sequences by LC–MS/MS in the supernatant of R. arrhizus var. delemar fungus growing at dissemination-like condition compared to control culture media without the fungusS16S17S18S19S20S21S22S23S24S25S26S27S28S29S30S31S32S33S34S35S36S37S38S39S40S41
Genes (15): FAU, HTR1E, RPS16, RPS17, RPS18, RPS19, RPS20, RPS21, RPS23, RPS24, RPS25, RPS26, RPS27, RPS28, RPS29
